Paper: PMC11968561
Source: Rummagene, which extracts columns of genes from supplementary tables. Genes are given as human symbols even where the study used another organism, and not in the table's order.

Column: 223_2025_1367_MOESM1_ESM.docx-0-m6A_RNA_Component
Genes (6): FTO, WTAP, YTHDF3, ALKBH5, VIRMA, METTL3

Column: 223_2025_1367_MOESM1_ESM.docx-1-m6A_RNA_Component
Genes (8): YTHDF2, FTO, IGF2BP2, ALKBH5, METTL14, VIRMA, WTAP, METTL3

Column: 223_2025_1367_MOESM1_ESM.docx-3-m6A_RNA_Component
Genes (5): METTL3, FTO, WTAP, YTHDF2, METTL14
